Paper: PMC10143162
Source: Rummagene, which extracts columns of genes from supplementary tables. Genes are given as human symbols even where the study used another organism, and not in the table's order.

Column: sensors-23-03988.nxml--Function_Name
Caption: the standard deviation and average of the experimental results were taken, as shown in **Table 3**  Experimental results of standard test functionsF1Standard deviationF2F3F4F5F6F7F8
Genes (6): F7 ATP5PF F2 F5 F3 F8
